Paper: PMC12124675
Source: Rummagene, which extracts columns of genes from supplementary tables. Genes are given as human symbols even where the study used another organism, and not in the table's order.

Column: mmc1.pdf-56-Unnamed_2; mmc1.pdf-57-Unnamed_2; mmc1.pdf-58-Unnamed_2
Genes (5): TBL1Y, DDX3Y, UTY, KDM5D, USP9Y

Column: mmc1.pdf-60-Unnamed_2
Genes (5): UTY, AMELY, DDX3Y, TBL1Y, RPS4Y2
